Source: Rummagene, which extracts columns of genes from supplementary tables. Genes are given as human symbols even where the study used another organism, and not in the table's order.

Genes (19): ADA, ASNS, CD3E, CDH11, CYGB, DDX4, ENTPD1, FST, IL21R, NEGR1, OTC, PCSK5, RASSF9, SFRP2, SMAD9, ST6GALNAC2, TNFRSF8, VCAN, WNT7B
Column: zjv9.nxml--Primer
Caption: previously described (44). We conducted qPCR assays as described previously, using specific oligonucleotide primers (**Table 1**)  Reverse transcription-qPCR primers used for microarray data validationADACD3EPCSK5TNFRSF8IL21RCDH11NEGR1VCANASNSDDX4ENTPD1FSTNOVOTCSFRP2WNT7BCYGBSMAD9ST6GALNAC2RASSF9

Paper: PMC4702564
